Paper: PMC11144519
Gene lists read by software from the paper's tables and supplementary files (Rummagene). Names were converted to human gene symbols, whatever the organism studied; row order is not kept.

Column: OS-16-1418.nxml-TABLE_1-Gene
Genes (10): ALKBH5 FTO METTL14 METTL3 RBM15 RBM15B WTAP YTHDC1 YTHDC2 ZC3H13

Column: OS-16-1418.nxml-TABLE_1-Gene_1
Genes (10): FMR1 HNRNPA2B1 HNRNPC IGFBP1 IGFBP2 IGFBP3 LRPPRC YTHDF1 YTHDF2 YTHDF3
